Paper: PMC10134288
Source: Rummagene, which extracts columns of genes from supplementary tables. Genes are given as human symbols even where the study used another organism, and not in the table's order.

Column: CAM4-12-7844.nxml--Target_antigen
Caption: The first time in 20**1**  Some of the clinical trials for CAR‐T‐cell therapy of hematological malignanciesCD7CD19BCMASLAM7CD30CD37FLT3CD5
Genes (7): CD19 CD37 CD5 CD7 FLT3 TNFRSF17 TNFRSF8
